Paper: PMC9406559
Source: Rummagene, which extracts columns of genes from supplementary tables. Genes are given as human symbols even where the study used another organism, and not in the table's order.

Column: cancers-14-04009.nxml--Regulated_mRNA
Caption: RBPs can bind to NEAT1 to regulate gene expression, and they are categorized in **Table 2**  RNA-binding Proteins bound with NEAT1-regulating gene expressionEZH2WDR5P300/CBPBRG1DNMT1PGK, PGAM, ENOCDK19, CyclinL1NEDD4LTRAF6STAT3SIN3A, FOXN3CDC5LERαSFPQADARB2 promoterDrosha/DGCR8c-Myc mRNADDX5PSPC1SRSF 5U2AF65
Genes (70): SMAD2 CPT1A ATAD2 TIMM17A CD276 SOX4 AKT2 IGF2 E2F3 CTBP2 SOX2 SOX11 ACSL4 WNT4 CEP55 SMO JAG1 TJP3 VEGFA LDHA RSF1 ABCC4 CDK6 CCT6A EZH2 HSP90AA1 BZW1 DNMT1 HIF1A EMP2 ZFX NUAK1 MAPK6 HMGA2 TIMD4 CXCR4 LASP1 KLF3 KLF12 ALDH1A1 SEMA4B DCLK1 SOX9 TPD52 SULF1 GDNF CPSF4 RELA TGM2 CREBRF PRKDC SIRT1 NOVA1 HMGA1 LAGE3 KRAS ZEB1 PTP4A1 BACH1 ITGA3 ROCK1 MDM2 ATF2 MEST STAT3 LRG1 MET XBP1 AKT1 KLK7

Column: cancers-14-04009.nxml--RBPs
Genes (13): NEDD4L TRAF6 EZH2 ADARB2 PSPC1 SMARCA4 SFPQ DDX5 DNMT1 U2AF2 CDC5L STAT3 WDR5
